Source: Rummagene, which extracts columns of genes from supplementary tables. Genes are given as human symbols even where the study used another organism, and not in the table's order.

Genes (40): BACH1, BCL6, CEBPZ, CXXC1, E2F2, ESRRA, ETS1, IRX3, KLF15, KLF4, MEF2C, MEIS2, MEIS3, MTF1, MYF6, NFATC2, NFYA, NFYB, NFYC, NR1D1, NR1I3, NR4A3, NR6A1, PBX3, PKNOX2, PRDM1, REST, RUNX1, RXRA, RXRB, RXRG, SMAD4, SOX10, SOX17, SP1, SPI1, SPIC, STAT3, TCF3, TEAD4
Column: Supplemental_Tables_S5.xlsx-Supplemental_Table_S5-Unnamed_3

Genes (24): ATF3, CTCF, ESRRB, FOS, FOSL2, FOXK1, JUNB, MEF2A, MEF2C, MEF2D, MYF5, MYOD1, MYOG, NF1, SIX1, SIX2, TCF12, TCF4, TEAD2, TEAD3, TEAD4, TF, TGIF2, ZBTB18
Column: Supplemental_Tables_S6.xlsx-Supplemental_Table_S6-Supplemental_Table_S6_TFs_eRNAs_targets_regulatory_network_mediated_by_candidate_critical_enhancers

Genes (71): AKAP1, ANXA11, AP5B1, ASB2, ASXL2, ATG2A, BATF2, C11orf68, CAPN1, CCDC197, CCDC85B, CDKN1A, CEBPB, CIB4, CNTROB, CREBRF, CST6, CTSW, CUEDC1, DPF2, DRAP1, EFEMP2, EFNB3, EIF1AD, ERGIC1, FAM181A, FAU, FOSL1, GAL3ST3, GNAT2, GPSM2, GSE1, GSTM3, HADHA, HADHB, HMG20A, KCNC1, KCNJ11, KCNK7, KIF3C, LNPK, LTBP3, MAP3K11, MRPL49, MUS81, MYBPHL, NAALADL1, OVOL1, PPIF, PPP2R5B, PSRC1, PXT1, RAB10, RNASEH2C, RPL26L1, SAC3D1, SCYL1, SGTA, SLC25A45, SLC6A17, SRSF1, STRIP1, SYVN1, TRMT5, UBE2V1, USH1C, VPS51, ZCCHC24, ZMIZ1, ZNF554, ZNHIT2
Column: Supplemental_Tables_S6.xlsx-Supplemental_Table_S6-Unnamed_3

Genes (29): AP5B1, C14orf39, CCDC197, CCS, CLSTN1, CREBRF, CUEDC1, DFFA, EHBP1L1, EHD1, FAM174B, FRMD8, KCNK7, LZIC, MAD2L2, MRPL49, NAALADL1, NMNAT1, PACS1, PEX14, RBP7, SAC3D1, SCYL1, SLC25A45, SPDYC, TIGD3, TSPOAP1, UBE4B, ZNHIT2
Column: Supplemental_Tables_S7.xlsx-Supplemental_Table_S7-Unnamed_2

Paper: PMC11694746
